Gene lists read by software from the paper's tables and supplementary files (Rummagene). Names were converted to human gene symbols, whatever the organism studied; row order is not kept.

Genes (2234): AACS, AAK1, ABCA9, ABCC10, ABCC9, ABCD2, ABCG4, ABHD1, ACACA, ACKR3, ACO2, ACOXL, ACRBP, ACSS1, ACTN2, ACTR3, ACVR1B, ACVR1C, ACVR2A, ADAM22, ADAM23, ADAM8, ADAM9, ADAMTS17, ADAMTS6, ADARB1, ADAT2, ADCK1, ADCY1, ADCY9, ADD2, ADGRG5, ADGRL1, ADH1B, ADM2, ADPRH, ADRA1A, AFAP1L1, AFDN, AFF3, AGAP1, AGFG2, AGMAT, AGO3, AGPAT3, AGPAT4, AGRN, AGXT, AHI1, AHSP, AIG1, AIRE, AK1, AKAP10, AKAP13, AKAP14, AKAP19, AKNAD1, ALDH18A1, ALDH3B1, ALDOB, ALKBH1, ALKBH6, ALS2, AMBRA1, AMER3, AMFR, AMOTL1, AMZ1, ANAPC5, ANGEL1, ANKFN1, ANKH, ANKIB1, ANKMY1, ANKRD11, ANKRD18A, ANKRD36C, ANKRD50, ANKRD65, ANTXR2, ANXA9, AP1M2, AP1S3, AP4B1, APBA1, APBB1IP, APBB2, APLP2, APOBEC3G, APPBP2, AR, ARF6, ARG1, ARHGAP23, ARHGAP24, ARHGAP25, ARHGAP31, ARHGAP35, ARHGAP44, ARHGDIB, ARHGEF11, ARHGEF7, ARID1B, ARID4A, ARID4B, ARK2C, ARL13B, ARL2BP, ARL6IP4, ARNT, ARPIN, ARSD, ART5, ARVCF, ASAH1, ASAP1, ASB7, ASIC1, ASPH, ASTN2, ASXL1, ASXL3, ATAD2, ATAD3C, ATF2, ATF5, ATG12, ATM, ATOSA, ATP11B, ATP13A4, ATP1B3, ATP2A2, ATP2A3, ATP2B2, ATP2B3, ATP5ME, ATP6V0E2, ATP6V1D, ATP7A, ATP8A2, ATP8B3, ATP9B, ATXN1, AURKA, AURKAIP1, AVPR1A, AVPR1B, AXDND1, B3GAT2, B3GNT3, B3GNT5, B4GALT1, B4GALT6, B4GAT1, B9D1, BACE1, BAHD1, BAK1, BASP1, BAZ2A, BBOF1, BBS9, BCL11A, BCL2L11, BCL7A, BCORL1, BDH2, BEND5, BEND6, BEND7, BEST2, BET1L, BEX5, BHLHE23, BHLHE40, BICD2, BIRC5, BIRC6, BLTP3A, BMF, BMP2, BMP2K, BPIFB2, BRAP, BRAT1, BRCA1, BRF1, BROX, BRSK1, BRWD1, BTBD8, BTK, BTN2A2, BTN3A1, C1QTNF12, C1orf159, C1orf56, C1orf74, C1orf87, C22orf42, C2CD2L, C2CD3, C2CD5, C3orf38, C6orf62, C8orf74, CA1, CA9, CAB39, CABP4, CABP7, CACNA1B, CACNA1D, CACNA1I, CACNA2D2, CACNA2D4, CACNG2, CACNG4, CACNG6, CACTIN, CADM2, CADPS, CALB1, CALCA, CALHM2, CALHM5, CALN1, CALU, CALY, CAMK2B, CAMLG, CAMTA1, CAPN2, CARD8, CARMIL1, CARS1, CARS2, CASK, CASP7, CBX2, CBX5, CC2D1B, CCDC117, CCDC126, CCDC149, CCDC158, CCDC17, CCDC172, CCDC177, CCDC186, CCDC187, CCDC32, CCDC40, CCDC50, CCDC81, CCDC87, CCKAR, CCL22, CCL23, CCL26, CCL5, CCM2L, CCNB2, CCNE1, CCNG2, CCNL1, CCNYL1, CCT4, CD109, CD177, CD2, CD300LB, CD300LG, CD36, CD37, CD44, CD48, CD5, CD59, CD79B, CD84, CD9, CDAN1, CDC14A, CDC42, CDC42EP3, CDH4, CDH6, CDHR2, CDHR3, CDK12, CDK19, CDK5R1, CDK9, CDKL1, CDS1, CDV3, CDYL, CEACAM3, CEBPG, CECR2, CEL, CELF2, CELF4, CEMIP, CEND1, CENPL, CEP112, CEP128, CEP15, CEP164, CEP41, CEP57L1, CEP85L, CERS5, CERS6, CES3, CES4A, CFAP107, CFAP126, CFAP300, CFAP43, CFAP45, CFAP54, CFAP58, CFAP92, CFAP95, CFAP96, CFAP99, CFB, CFDP1, CFLAR, CGRRF1, CHD6, CHD7, CHDH, CHERP, CHI3L1, CHL1, CHODL, CHRM4, CHRNA10, CHST15, CIAPIN1, CILP, CIRSR, CITED2, CLASP1, CLASP2, CLCF1, CLCN1, CLCN5, CLDN19, CLDN3, CLEC14A, CLEC2B, CLEC2D, CLIC2, CLIC5, CLIC6, CLIP4, CLN6, CLRN1, CLSTN1, CLSTN2, CLTA, CLTB, CMKLR1, CNNM1, CNNM2, CNOT1, CNOT4, CNPY2, CNST, CNTN4, CNTNAP1, CNTNAP2, CNTNAP5, COBLL1, COL1A1, COL21A1, COL22A1, COL4A3, COL5A1, COL6A1, COLGALT1, COLGALT2, COMTD1, COPS7B, CORIN, CORO2A, COX15, CPEB1, CPEB2, CPEB3, CPED1, CPLX1, CPM, CPNE4, CPSF7, CRACDL, CREB1, CREBL2, CRIM1, CRIP1, CRIPT, CRISP1, CRTC3, CRYBB1, CSAD, CSDC2, CSF1, CSF3, CSMD2, CSRNP1, CSRNP3, CT83, CTDSPL2, CTLA4, CTPS2, CTSW, CTTNBP2NL, CUL4A, CUL7, CUX2, CWC27, CXCL10, CXCL14, CXCR3, CXCR6, CXorf38, CYB5R1, CYLC1, CYP27B1, CYP2C9, CYP2D6, CYP2E1, CYP39A1, CYP4B1, CYP7B1, CYYR1, DACH1, DALRD3, DAP, DAPP1, DCAF10, DCAF16, DCAF7, DCAF8, DCBLD2, DCLK1, DCLK2, DCLRE1C, DCTD, DCUN1D3, DCUN1D4, DDHD1, DDX3X, DDX42, DDX43, DDX54, DEAF1, DECR2, DEDD, DENND1B, DENND1C, DENND2C, DENND2D, DENND3, DENND4A, DENND5B, DEPDC1, DERL1, DESI1, DGAT1, DGCR2, DGCR6L, DGKD, DGKE, DGKG, DGKQ, DHDH, DHFR2, DHX34, DHX57, DIPK1A, DIRAS1, DIRAS2, DIS3, DIS3L2, DKKL1, DLG2, DLGAP1, DLGAP2, DLL3, DMAC2L, DMXL2, DNAAF3, DNAAF8, DNAAF9, DNAH10, DNAH3, DNAH6, DNAH7, DNAI1, DNAJC10, DNAJC17, DNAJC27, DNAJC6, DOP1A, DOT1L, DPH2, DPP7, DPP8, DPP9, DPY19L2, DPYS, DPYSL4, DRC11, DRC2, DRD1, DSC2, DST, DSTYK, DTNB, DTWD1, DTX3, DUOX1, DUSP1, DUSP15, DUSP19, DYNC1H1, DYNC2I1, DYNLL2, DYRK1A, E2F2, EBP, ECSCR, EDRF1, EEF1A2, EEIG2, EFCAB14, EFCAB6, EFR3A, EGFR, EGLN1, EHD1, EHD3, EHD4, EHF, EHMT2, EID3, EIF2S2, EIF4E, EIF4E2, EIF4G3, EIF5, EIF5A2, ELAC2, ELAPOR1, ELAVL1, ELAVL2, ELAVL4, ELF3, ELK3, ELL2, ELMOD2, ELOA2, ELOVL4, ELOVL6, ELP1, ELP2, EMC8, EMCN, EME2, EMILIN2, EML4, ENAH, ENC1, ENG, ENOSF1, ENOX2, ENPP7, ENTPD1, ENTPD4, ENY2, EOGT, EOMES, EPB41, EPB41L1, EPB41L4A, EPCIP, EPG5, EPHA7, EPHA8, EPM2AIP1, EPOR, ERAP1, ERBB2, ERBB4, ERBIN, ERC2, ERICH1, ERICH6, ERMP1, ERN1, ERO1B, ERVH48-1, ESAM, ESR1, ESR2, ESYT2, ESYT3, ETS1, ETV3, ETV5, ETV6, EVA1A, EVC2, EVX1, EXOG, EXOSC3, EXPH5, EXT1, EYA1, F7, FAABTP, FAAP100, FAAP20, FADS2, FAIM2, FAM110D, FAM111A, FAM120A, FAM124A, FAM135A, FAM13C, FAM170A, FAM171B, FAM178B, FAM184A, FAM20B, FAM20C, FAM216A, FAM222B, FAM43A, FANCD2, FANCF, FAR1, FASTKD1, FBLN1, FBLN2, FBRSL1, FBXO21, FBXO28, FBXO30, FBXO32, FBXO36, FBXO45, FBXO46, FBXO5, FCMR, FCN3, FCRLA, FDX1, FEM1B, FERMT1, FGD4, FGF14, FGFR1, FGL1, FHAD1, FHIP1A, FHIP2A, FHL5, FIRRM, FLACC1, FLI1, FMN1, FMNL2, FMOD, FN1, FNBP4, FNDC3A, FOCAD, FOLR1, FOLR2, FOXJ1, FOXK1, FOXN3, FOXO3, FRAS1, FREM3, FREY1, FST, FSTL4, FTCD, FTHL17, FTSJ1, FTSJ3, FUOM, FXN, FXR1, FXYD2, FYB1, FZD3, FZD4, FZD7, G2E3, G3BP1, GAB3, GABBR2, GABRB2, GALNT13, GALNT2, GAS6, GATA2, GATAD2B, GBP4, GCC1, GCG, GCLM, GDF2, GDI1, GEMIN4, GFI1B, GFM1, GHRL, GIMAP5, GIPC3, GJA5, GJB4, GK, GK3, GKAP1, GKN2, GLDN, GLIPR2, GLP1R, GLRX2, GLRX3, GLS, GLS2, GLYCTK, GMFB, GNAI3, GNAL, GNAO1, GNAS, GNAT2, GNB5, GNG11, GNG13, GNG5, GNPDA1, GNRHR, GOLGA6A, GON7, GP2, GPALPP1, GPATCH11, GPATCH8, GPC6, GPD1, GPR132, GPR158, GPR173, GPR176, GPR180, GPR21, GPR78, GPX5, GRAPL, GRB10, GREM2, GRHL1, GRIA3, GRIK1, GRIP1, GRIP2, GRM2, GRN, GRSF1, GSDMB, GSDMD, GSK3B, GSKIP, GSPT1, GTF2H1, GTF3C4, GTSF1, GTSF1L, GUCA1B, GUCY1A2, GULP1, GXYLT1, GZMB, GZMK, H1-7, H2AC16, H4C4, H6PD, HACD4, HAP1, HAPLN3, HAPSTR1, HAUS5, HAUS6, HBD, HBQ1, HBS1L, HCN1, HCN2, HCN3, HDAC8, HDAC9, HECTD4, HECW2, HELLS, HELQ, HERC1, HERPUD1, HES2, HEYL, HFE, HHEX, HIC2, HIPK3, HIPK4, HJURP, HKDC1, HLA-C, HLA-F, HLA-G, HNRNPA1, HNRNPF, HNRNPM, HOOK1, HORMAD2, HOXA7, HOXB1, HPCAL4, HPN, HPS3, HPS4, HRG, HRK, HS3ST4, HSD17B11, HSF2, HSPA12A, HSPA9, HTR1E, HTR3C, HTT, HUWE1, HYCC2, HYDIN, IBA57, ICA1, ICAM1, ICOSLG, IDE, IDI2, IFIH1, IFNAR2, IFNL1, IFT122, IFT52, IFT54, IFT56, IFT57, IFT80, IGF1, IGF1R, IGFBP7, IGIP, IGSF1, IK, IKZF1, IKZF4, IKZF5, IL11, IL13RA1, IL16, IL17RB, IL1RAP, IL20RB, IL27RA, IL32, IL36A, IL38, IL5, IMMP1L, IMPG1, INA, ING1, ING3, ING5, INIP, INPP4A, INPP5F, INSL3, INTS1, INTS11, INTS3, INTS4, INTS6, IQGAP3, IQSEC1, IQSEC3, IQUB, IRGC, IST1, ITFG1, ITGB1, ITGB3, ITGB8, ITPR3, ITPRIPL2, ITSN1, JAK1, JAK3, JAML, JMJD1C, JPH3, KALRN, KANSL1L, KANSL3, KAZN, KBTBD4, KCMF1, KCNA2, KCNAB2, KCNB1, KCNC1, KCND3, KCNJ6, KCNK10, KCNQ2, KCNS2, KCNT1, KCP, KDELR2, KDM5A, KDM8, KHSRP, KIAA0232, KIAA0930, KIAA1217, KIAA1671, KIAA1755, KIDINS220, KIF15, KIF20B, KIF26B, KIF27, KIF3A, KIFC3, KIN, KIR2DL1, KIRREL1, KLC2, KLC4, KLF12, KLF13, KLF14, KLF6, KLHDC10, KLHL11, KLHL28, KLHL29, KLHL35, KLHL36, KLHL6, KLHL9, KLK12, KLK14, KLK3, KLK8, KLRG2, KMO, KMT2A, KREMEN1, KRT222, KRT4, KSR2, L1CAM, L3MBTL1, LARP1, LARS1, LAYN, LCN10, LCN8, LCOR, LDB2, LDHAL6A, LEF1, LEFTY1, LEMD2, LEMD3, LENG1, LEPROTL1, LGALS3, LHFPL4, LHX6, LIG4, LIN7A, LIN7B, LIN7C, LINGO2, LMF1, LMLN, LMO1, LMO3, LMOD1, LNPEP, LOC728743, LONRF1, LOXL4, LPCAT4, LRAT, LRFN5, LRMDA, LRRC23, LRRC28, LRRC4, LRRC41, LRRC46, LRRC49, LRRC4C, LRRC59, LRRC71, LRRC8D, LRRN3, LRRTM2, LRTOMT, LSM11, LSP1, LTB, LTB4R, LTBP3, LTBP4, LUC7L, LUC7L3, LYPD6, LYRM7, LZTFL1, MAB21L4, MAGEL2, MAGI1, MAK, MALT1, MAML3, MAMSTR, MAN1A2, MANEA, MANEAL, MAP1A, MAP1B, MAP2, MAP3K13, MAP3K9, MAP7D2, MAPK1IP1L, MAPK6, MAPK7, MAPK8IP3, MAPKAPK2, MAPKAPK5, MAPT, MARK1, MARVELD1, MASP1, MAST1, MAST2, MAT2A, MAVS, MBD1, MBNL1, MCF2, MCF2L, MCHR1, MCL1, MDM2, MDN1, MEAF6, MEAK7, MED13L, MED14, MED20, MED28, MEDAG, MEFV, MEGF11, MERTK, MESP1, MEST, MET, METTL1, METTL6, METTL8, MEX3D, MFAP2, MGAT3, MGST2, MGST3, MIA2, MIA3, MIB2, MICALL1, MICU3, MID2, MIEF2, MIGA1, MIGA2, MIPOL1, MKI67, MKRN2, MKS1, MKX, MLLT6, MLPH, MMEL1, MMP11, MMRN2, MNT, MNX1, MOB1A, MOG, MOGAT2, MORN1, MORN4, MORN5, MPP4, MPV17L, MPZL1, MPZL2, MR1, MRAP2, MRC2, MRGBP, MROH1, MRPL35, MRPL39, MRPL41, MRPL47, MRPL54, MRPL57, MRPS15, MRPS26, MRPS31, MRRF, MRTFB, MS4A6A, MSR1, MSRB2, MTA1, MTA3, MTCL2, MTFR1, MTG2, MTHFD2L, MTMR1, MTMR4, MTMR9, MTOR, MTRES1, MTRFR, MTUS2, MUC1, MUC3B, MUC5AC, MVB12B, MXRA5, MYCBP2, MYCN, MYCT1, MYEF2, MYH14, MYH15, MYLIP, MYLK3, MYO19, MYO1B, MYO5C, MYOD1, MYOF, MYOZ1, MYSM1, MYT1L, MZF1, N4BP1, N4BP3, NAA50, NAALAD2, NAB1, NAB2, NAIP, NALCN, NALF1, NALF2, NAMPT, NANOS3, NAP1L2, NAP1L3, NAP1L5, NAT16, NAV1, NBPF20, NCALD, NCK1, NCLN, NCOR2, NCS1, NDC1, NDUFA5, NDUFAF7, NDUFB4, NDUFB7, NECTIN1, NECTIN2, NECTIN4, NEDD1, NEDD9, NEFH, NEFL, NEFM, NEGR1, NEK8, NEMP1, NENF, NEU2, NEURL1, NEURL3, NEXMIF, NFASC, NFATC1, NFATC2IP, NFE2L1, NFE2L2, NFKBIA, NHLH2, NHSL1, NID1, NKG7, NLGN2, NLRP7, NMRK2, NOC2L, NOL7, NOPCHAP1, NOTCH2, NOTUM, NOVA2, NOX5, NPAS3, NPHP1, NR0B1, NR1H3, NR4A1, NR5A2, NR6A1, NRAP, NRIP3, NRP2, NRXN3, NSD3, NSDHL, NSMCE2, NSMF, NSUN4, NSUN6, NUDCD2, NUDCD3, NUDT17, NUDT22, NUDT5, NUDT9, NUFIP1, NUP160, NUP210, NUP93, NUSAP1, NUTM2B, NXNL1, NXPH2, NYAP1, NYX, OCRL, ODAD4, ODF2L, ODF4, OGDH, OGDHL, OGFR, OLAH, OLFML2A, ONECUT3, OPA1, OPA3, OPCML, OPRK1, OR10J1, OR12D3, OR13C4, OR1Q1, OR2H1, OR2S2, OR51I1, ORAI2, ORC2, OSBPL6, OSER1, OTOP2, OTULIN, OTX1, OVOL1, OXLD1, P2RY1, P3H3, PAFAH2, PAG1, PAIP1, PALM2AKAP2, PANX2, PAPOLG, PAPPA, PAPSS2, PARP9, PARVG, PATJ, PATL1, PCBP2, PCDH9, PCDHA10, PCDHGC3, PCGF3, PCLO, PCSK4, PCSK6, PCYT1A, PDE11A, PDE1A, PDE3B, PDE4A, PDE4D, PDE7A, PDE7B, PDGFC, PDIA3, PDK1, PDLIM4, PDLIM7, PDPK1, PDPR, PDS5B, PDXDC1, PDXK, PDYN, PDZD7, PDZK1IP1, PECAM1, PEG3, PELI3, PELP1, PERP, PEX5, PFN4, PGAP2, PGGT1B, PGK1, PGM5, PHEX, PHF1, PHF2, PHF20, PHF24, PHKB, PHLPP2, PHTF2, PI3, PIAS2, PIF1, PIGH, PIGT, PIGV, PIK3AP1, PIK3C2B, PIK3CA, PIK3CD, PIK3IP1, PIK3R5, PIMREG, PIN1, PIWIL2, PKIB, PKMYT1, PKNOX1, PKP4, PLA2G6, PLAAT5, PLAGL2, PLAUR, PLBD1, PLCXD2, PLCXD3, PLEKHF2, PLEKHH1, PLEKHM3, PLIN5, PLPP5, PMFBP1, PML, PMPCB, PMS1, PNKD, PNMA3, PNMA8B, PNN, PNO1, POFUT2, POFUT3, POGZ, POLA2, POLDIP3, POLG, POLK, POLR1G, POLR2B, POLR2C, POLR3A, POLR3H, POLRMT, POMP, POSTN, POU5F1B, PPARGC1B, PPFIA3, PPFIA4, PPIC, PPIG, PPM1A, PPM1H, PPME1, PPP1R12A, PPP1R14A, PPP1R16B, PPP1R1A, PPP1R1C, PPP1R37, PPP1R3E, PPP1R9A, PPP1R9B, PPP2R1B, PPP2R5B, PPP3R1, PPTC7, PRCD, PRDM11, PRDM14, PREPL, PRKCB, PRKCE, PRKCH, PRKCZ, PRKD2, PRLR, PRMT2IP, PROM2, PRORP, PROSER1, PROX1, PRP4K, PRRC2C, PRRT3, PRSS50, PSG11, PSG9, PSMB2, PSME1, PSPN, PSTPIP2, PTBP3, PTEN, PTGIR, PTH2, PTPDC1, PTPN1, PTPN12, PTPN14, PTPN20, PTPRD, PTPRJ, PUS7L, QPCTL, QRICH2, QSOX2, R3HCC1L, RAB26, RAB27A, RAB28, RAB30, RAB40A, RAB5A, RAB7A, RABGAP1, RABGAP1L, RAC3, RAD18, RAE1, RAI1, RALBP1, RALGAPA1, RALGAPB, RAMAC, RANBP9, RAP1GAP, RAP2A, RAPGEF2, RAPGEF6, RARB, RARS2, RASAL2, RASAL3, RASGEF1C, RASGRF2, RASGRP1, RASGRP4, RASL10B, RASSF7, RASSF8, RBAK, RBFOX3, RBM17, RBM22, RBM33, RBM5, RBM8A, RBMS1, RBP3, RBP5, RC3H2, RCAN1, RCC1L, RCOR1, RCOR3, RDX, RELA, RELB, RELL1, RELL2, RERE, RFX7, RFXAP, RGR, RGS11, RGS22, RGS6, RHAG, RHCG, RHEB, RHOF, RHOJ, RHOQ, RHOT1, RIBC1, RICTOR, RIF1, RIGI, RIMBP2, RIMKLA, RING1, RIOK3, RIPK1, RLIG1, RMDN1, RMND5A, RNASE3, RNASEH2B, RNF14, RNF144B, RNF146, RNF150, RNF175, RNF25, RNF6, RNGTT, RNH1, RNPS1, ROBO4, ROCK2, ROR1, RORB, RPH3AL, RPL36A, RPN2, RPRD1A, RPS12, RPS14, RREB1, RRM2, RRP1, RRP8, RS1, RSBN1, RSBN1L, RSKR, RSL24D1, RSPH14, RSPH3, RSRP1, RTF1, RUBCN, RUFY3, RUNDC3B, RUNX2, RWDD2B, RYK, S1PR3, S1PR5, SAE1, SAMD9L, SANBR, SAP30L, SARAF, SARDH, SART1, SCAMP1, SCAMP5, SCN2B, SCN4A, SCN8A, SCRT1, SCUBE2, SDC2, SDHC, SDK2, SEC14L3, SEC14L5, SEC16B, SEC22A, SEC22C, SEC61A1, SEC61A2, SEC63, SEL1L, SELENOT, SEMA3C, SEMA3E, SEMA5A, SEMA5B, SEPHS1, SERINC2, SERPINB8, SERPINE1, SERPING1, SEZ6L2, SF3B1, SFPQ, SFTPB, SFTPC, SFXN1, SFXN3, SGMS2, SGPP2, SGSM1, SH3BGRL, SH3GL2, SH3GL3, SH3GLB1, SH3PXD2B, SH3TC1, SHANK2, SHC3, SHISA6, SHISA8, SHMT2, SHTN1, SIAH1, SIGLEC6, SIK3, SIM2, SIN3B, SIPA1L2, SIRT5, SIX5, SKI, SKIDA1, SLAIN2, SLAMF1, SLAMF9, SLC10A1, SLC10A7, SLC12A5, SLC16A7, SLC17A2, SLC1A1, SLC1A7, SLC22A23, SLC22A5, SLC22A6, SLC23A2, SLC24A4, SLC25A23, SLC25A42, SLC25A46, SLC28A1, SLC29A2, SLC29A4, SLC2A5, SLC2A6, SLC30A4, SLC34A1, SLC34A3, SLC35B3, SLC35D1, SLC35G1, SLC35H1, SLC36A1, SLC38A1, SLC38A7, SLC39A13, SLC39A14, SLC39A5, SLC39A6, SLC39A8, SLC41A2, SLC43A2, SLC43A3, SLC45A4, SLC4A7, SLC4A8, SLC4A9, SLC5A3, SLC5A9, SLC67A1, SLC6A2, SLC6A6, SLC7A1, SLC7A11, SLC7A8, SLC8A1, SLC8A3, SLC9A7, SLC9A8, SLC9D1, SLCO2B1, SLCO3A1, SLFN5, SLFNL1, SLIT3, SLITRK5, SLK, SLMAP, SMAD2, SMAD3, SMC4, SMIM17, SMN1, SMOX, SMPDL3B, SMURF2, SNAP23, SNAP29, SNAP91, SNAPC1, SNCAIP, SNCB, SNED1, SNRK, SNRNP35, SNTB2, SNX16, SNX18, SNX3, SOBP, SOCS7, SOHLH2, SON, SORD, SOS1, SOX17, SOX2, SOX5, SP110, SP6, SPACA9, SPAG11A, SPATA18, SPATA21, SPATA31G1, SPATA4, SPATS2, SPATS2L, SPDEF, SPIDR, SPINK1, SPMIP6, SPOCK2, SPPL2A, SPRED1, SPRED2, SPRING1, SPSB2, SPTB, SPTLC1, SPTLC3, SQSTM1, SRC, SRCIN1, SREBF1, SRGAP1, SRPRB, SRRM3, SRSF10, SRSF3, SRSF7, SSH1, SSH2, SSTR5, SSX2B, SSX2IP, ST14, ST6GAL1, ST6GALNAC4, ST8SIA4, STAC2, STAT1, STAT3, STAT5B, STEAP4, STIL, STK17A, STK35, STK39, STMN4, STOML3, STOX2, STRN, STS, STX17, STX1B, STX2, STX6, STXBP1, STXBP4, STXBP5, STXBP5L, STYXL1, SUDS3, SULT4A1, SUN5, SV2A, SV2B, SWAP70, SYCP2, SYNC, SYNE2, SYNJ2, SYNRG, SYPL2, SYT12, SYT13, SYT15, SYT3, SYT4, SYT7, SYTL3, TAB2, TAB3, TAC1, TACR1, TAF11, TAF13, TAF1B, TAF3, TAF4, TAF4B, TAF6L, TAF7L, TAGAP, TAL1, TANC2, TANGO2, TAPT1, TASOR, TASOR2, TBC1D30, TBC1D5, TBL3, TBX2, TCAIM, TCEA1, TCF21, TCF3, TCF7L2, TCP10L, TCTN2, TDRP, TEAD3, TEF, TENM3, TERF2, TERT, TESMIN, TEX26, TEX261, TEX30, TFDP2, TFIP11, TGFBR1, TGFBR2, TGFBR3, THADA, THAP2, THEM4, THNSL1, THRA, THY1, TIAM1, TIMM29, TINCR, TIPE1, TIPE3, TIRAP, TLE1, TLL2, TLR10, TLR3, TLR6, TM4SF1, TM7SF3, TM9SF3, TMCC1, TMCC2, TMED2, TMED3, TMED9, TMEM108, TMEM109, TMEM134, TMEM151B, TMEM156, TMEM161B, TMEM170B, TMEM176B, TMEM178A, TMEM178B, TMEM200C, TMEM209, TMEM218, TMEM238L, TMEM243, TMEM248, TMEM266, TMEM41B, TMEM50B, TMEM63C, TMEM67, TMEM80, TMEM86A, TMLHE, TMOD3, TMPRSS2, TMPRSS6, TMT1B, TMX1, TNFAIP1, TNFAIP8, TNFRSF10A, TNFRSF10B, TNFRSF10C, TNFRSF11B, TNFRSF19, TNNT2, TNPO2, TNRC18, TNRC6C, TOB2, TOM1L1, TOM1L2, TOP3A, TOR1AIP1, TOR3A, TP73, TPD52, TPD52L3, TPR, TRADD, TRAF1, TRAF2, TRAF3, TRAM1, TRAM2, TRANK1, TRIB1, TRIM11, TRIM17, TRIM24, TRIM33, TRIM38, TRIM55, TRIM69, TRIM7, TRIM72, TRIML2, TRIOBP, TRMT10B, TRPM3, TRPM7, TRRAP, TSC22D1, TSC22D2, TSC22D3, TSN, TSNARE1, TSNAXIP1, TSPAN10, TSPAN13, TSPAN16, TSPAN32, TSPAN6, TSTD2, TTBK2, TTC12, TTC14, TTC39A, TTF2, TTL, TTLL10, TTLL7, TTPAL, TUG1, TWSG1, TXNDC8, TYRP1, TYSND1, TYW3, U2AF1, UAP1L1, UBA2, UBALD2, UBAP2L, UBASH3B, UBC, UBE2D3, UBE2G2, UBE2H, UBE2O, UBE3A, UBE3B, UBE4B, UBQLN4, UBR1, UBR4, UBR5, UCHL5, UEVLD, UHMK1, UMPS, UNC5C, UNC80, UNC93B1, UNKL, UPP2, UQCC5, USF3, USP13, USP24, USP25, USP33, USP37, USP42, USP8, UST, UTF1, UTP23, VAPA, VARS1, VDAC3, VEGFC, VEPH1, VHL, VNN2, VPS13A, VPS26C, VPS29, VPS37C, VPS4B, VPS53, VTA1, VWA3A, VWA5B2, VWA8, VWF, WDFY2, WDR19, WDR27, WDR31, WDR36, WDR38, WDR4, WDR47, WDR5, WDR90, WEE1, WFDC12, WFDC8, WNK1, WNK2, WNT4, WSCD2, WT1, WTAP, WWOX, WWP1, XPNPEP2, XPNPEP3, XPR1, XRCC1, XRCC4, XRN1, XRN2, YAP1, YBEY, YDJC, YEATS4, YME1L1, YPEL3, YPEL4, YTHDC2, YTHDF3, ZBBX, ZBTB10, ZBTB20, ZBTB3, ZBTB7A, ZC3H6, ZCWPW1, ZDHHC2, ZDHHC22, ZDHHC24, ZDHHC5, ZEB1, ZFAND4, ZFC3H1, ZFP41, ZFR, ZFTRAF1, ZFYVE16, ZFYVE26, ZHX1-C8orf76, ZHX3, ZIC5, ZKSCAN2, ZMAT4, ZMPSTE24, ZMYM4, ZMYM6, ZNF100, ZNF107, ZNF12, ZNF142, ZNF154, ZNF155, ZNF169, ZNF207, ZNF208, ZNF224, ZNF24, ZNF25, ZNF264, ZNF268, ZNF280B, ZNF304, ZNF318, ZNF335, ZNF341, ZNF343, ZNF35, ZNF350, ZNF384, ZNF385B, ZNF385D, ZNF396, ZNF408, ZNF41, ZNF414, ZNF426, ZNF45, ZNF451, ZNF468, ZNF471, ZNF474, ZNF493, ZNF502, ZNF519, ZNF521, ZNF554, ZNF563, ZNF568, ZNF582, ZNF597, ZNF598, ZNF608, ZNF613, ZNF621, ZNF623, ZNF639, ZNF668, ZNF681, ZNF704, ZNF711, ZNF721, ZNF75D, ZNF764, ZNF770, ZNF782, ZNF8, ZNF800, ZNF829, ZNF831, ZNF835, ZNF843, ZNF875, ZNF879, ZNF92, ZNRF4, ZSCAN10, ZSCAN12, ZZEF1
Column: Table_1.xlsx-Table_S27-Table_S27

Genes (1527): AADAC, AADACL2, AAGAB, AASS, ABCA8, ABCC3, ABCC4, ABCG8, ABHD15, ABHD5, ABI2, ABR, ABTB1, ACAN, ACAT1, ACER3, ACOT13, ACOT7, ACP3, ACSF3, ACSM1, ACSM3, ACTN2, ACTR2, ADA, ADAD2, ADAM17, ADAM22, ADAMTS15, ADAMTS5, ADAMTS6, ADAMTS9, ADAT2, ADCY1, ADCY10, ADGRA3, ADGRG2, ADGRL3, ADH1B, ADH7, ADORA2B, ADRA1B, ADRA1D, AFF4, AGXT, AHSP, AJM1, AK8, AKAP7, AKAP8L, AKAP9, AKR7A3, ALDH6A1, ALDOB, ALG8, ALOX5, ALPK2, ALPL, AMBRA1, AMOTL1, ANGPTL3, ANGPTL6, ANGPTL7, ANKFN1, ANKH, ANKRD26, ANKRD31, ANKRD52, ANO2, ANTXR1, ANXA1, AP1M2, APEH, APELA, API5, APLP2, APOA5, APOBEC3F, APOL4, AQP3, AQP6, ARFIP1, ARG1, ARG2, ARHGAP26, ARHGAP30, ARHGAP35, ARHGDIB, ARID5B, ARIH2, ARK2N, ARL11, ARL6IP6, ARRB1, ARX, AS3MT, ASAH1, ASB14, ASF1A, ASPH, ASZ1, ATAD3B, ATG12, ATM, ATP13A4, ATP2C2, ATP6V0A2, ATP6V1E2, ATXN3, ATXN7, ATXN7L2, AURKA, B3GALNT1, B3GNT2, B3GNT5, BATF3, BAZ1B, BCAN, BCL10, BCL11B, BCL2, BCL2L10, BCL2L13, BCR, BEND2, BEND6, BHLHE41, BIRC5, BIRC7, BLVRA, BMP1, BMP8B, BMPR2, BNC1, BNC2, BOK, BORCS6, BRF1, BRWD3, BTBD19, BTF3L4, BTG2, C10orf62, C10orf90, C12orf60, C1QL1, C1QTNF12, C1orf21, C1orf87, C21orf91, C22orf31, C22orf42, C2CD3, C2CD4B, C5, C5orf22, C5orf63, C7, C9orf43, C9orf50, CA12, CA5B, CA6, CABP1, CACNA2D4, CACNB1, CAD, CADM1, CADM2, CALCR, CALHM4, CANX, CAPN10, CAPN5, CAPNS2, CARD10, CARS2, CASK, CASP2, CASP9, CAST, CAT, CATSPERT, CAV1, CBFA2T2, CBS, CC2D1A, CC2D1B, CC2D2A, CCAR2, CCDC141, CCDC172, CCDC196, CCDC34, CCDC54, CCDC63, CCDC71, CCDC71L, CCDC8, CCDC85B, CCDC88A, CCDC88B, CCDC89, CCL16, CCL18, CCL22, CCL23, CCNA2, CCND3, CCNL1, CCP110, CCR10, CCSER2, CD1E, CD24, CD276, CD300LG, CD37, CD44, CD55, CD80, CD99L2, CDC34, CDC42EP3, CDCA7L, CDH17, CDH19, CDH26, CDH7, CDHR1, CDHR2, CDHR5, CDK13, CDRT15L2, CDS1, CDV3, CDY1, CEACAM8, CEBPZOS, CELF1, CEMIP, CENPF, CEP63, CEP89, CFAP251, CFAP276, CFAP298, CFAP43, CFAP68, CFAP91, CFC1B, CFDP1, CFHR4, CGN, CHD6, CHM, CHML, CHRNA10, CHST3, CIMAP1A, CIMAP1B, CIMIP2A, CKAP2, CLDN14, CLDN19, CLDN3, CLDND1, CLEC12B, CLEC2B, CLP1, CLRN1, CLVS1, CMKLR1, CMTM3, CNGB1, CNTNAP4, COL1A2, COL20A1, COL25A1, COL27A1, COL4A1, COL4A3, COL6A1, COL9A2, COLQ, COMMD9, COPS8, CORIN, COX4I1, CPED1, CPTP, CR1, CRACR2A, CREB1, CRHR2, CRISP2, CRYGA, CSF2RA, CSH1, CSMD1, CSRNP3, CTDSPL2, CTH, CTSC, CTSZ, CUTC, CXCL2, CXorf65, CYB5R5, CYP2A6, CYP3A4, CYP3A43, CYP3A5, DAB2IP, DAOA, DAZL, DBT, DCAF4, DCAF4L2, DCAF8, DCBLD1, DCHS1, DCN, DCTN2, DCUN1D1, DDC, DDIT3, DDX25, DDX31, DDX42, DDX43, DEFA6, DEFB1, DEFB118, DENND10, DENND4A, DENND6B, DFFA, DHDDS, DHX30, DHX37, DICER1, DIMT1, DIO3, DIP2A, DKK2, DLGAP1, DLGAP4, DLX4, DMP1, DMRT1, DMRT2, DNAAF1, DNAH12, DNAH6, DNAH9, DNAI4, DNAJC16, DNAJC21, DNM1, DNPEP, DOCK10, DOCK5, DOHH, DOK3, DOK5, DOK6, DOLK, DOP1A, DPEP2, DPP6, DPP9, DPPA4, DPYD, DPYSL3, DPYSL4, DRC8, DSCAML1, DSE, DST, DTWD1, DUOXA1, DUS3L, DUSP19, DUSP6, DYRK4, DZANK1, E4F1, EAF2, EARS2, ECD, ECHDC3, EDA2R, EDN3, EEIG1, EFCAB14, EFCAB6, EFHC2, EGF, EHF, EIF4EBP2, ELAC1, ELAC2, ELF3, ELMOD2, EMB, EML2, EML4, EML5, EMP2, EMSY, EMX1, ENPP1, ENTPD3, EPB41L4B, EPC1, EPHA10, EPHA8, EPHB4, EPM2A, EPN3, EPRS1, EPS8L1, ERAP2, ERBB2, ERC1, ERCC8, ERG28, ERICH1, ERICH5, ERLEC1, ESM1, ESR2, ESYT2, ETNK1, ETNK2, ETV7, EVI5L, EXD3, EXOC3L1, EXOC3L4, EXOC5, EXOC6, EXOC6B, EXOG, EXOSC4, EYS, EZHIP, F11, FAAP24, FABP2, FABP7, FAM120C, FAM185A, FAM3C, FAM76A, FAM9B, FANCI, FARP1, FASTKD5, FBXO40, FBXW7, FCAR, FCGR2A, FCGR2B, FCGR2C, FCGR3B, FCHO2, FCN1, FCRL4, FDX1, FERRY3, FES, FGF18, FGFR1OP2, FGFR2, FGFR4, FHAD1, FHIP1A, FIGNL1, FIMP1, FIRRM, FKBP7, FKBP8, FNDC3A, FNTA, FOXD4, FOXE1, FOXK2, FOXP2, FRY, FTCD, FTHL17, FUCA1, FUT4, FXR1, FXYD7, FYB1, FZD6, G6PC1, GABRA1, GABRA5, GABRG1, GAD2, GALM, GALNS, GALNT16, GALNT2, GARIN6, GATA4, GATA5, GBP1, GBP3, GCDH, GCG, GCN1, GCSAM, GDF11, GDF2, GEN1, GFUS, GGA1, GGA2, GGN, GIMAP5, GKN2, GLDC, GLI2, GLIPR1, GLS, GMDS, GMFG, GNAS, GNAT1, GNG12, GNG2, GNG8, GNRHR, GOLGA6A, GOLM1, GOPC, GPATCH2L, GPATCH4, GPCPD1, GPR135, GPR160, GPR161, GPR173, GPR21, GPR37L1, GPR6, GPRC5B, GPX8, GRAPL, GRIA4, GRIK2, GRIN2C, GSG1L, GSN, GSR, GTF2A2, GTF2I, GTF3C2, GTPBP1, GTSE1, GYPA, GYPE, H1-2, H3-4, HABP4, HACL2, HAO2, HAS3, HAUS5, HAVCR2, HBEGF, HCFC1R1, HCN4, HEATR6, HEBP2, HECTD4, HECW2, HELB, HELLS, HEXA, HEXIM1, HFE, HFM1, HHEX, HHIP, HHIPL2, HIBADH, HK3, HKDC1, HLA-DOA, HLA-DOB, HM13, HMGA1, HMGA2, HOXA13, HOXA3, HOXB2, HOXD1, HOXD10, HOXD11, HPDL, HPGD, HRK, HTN3, HTR6, HTRA3, HYDIN, ICE2, IDNK, IFI44, IFI44L, IFIH1, IFIT2, IFIT3, IFNA2, IFNA8, IFNGR1, IFRD1, IFT140, IFT52, IFT56, IFT81, IGFBP1, IGFBP5, IHO1, IL1A, IL20RA, IL27RA, IL2RA, IL2RB, IL36RN, IL9, IMPG2, ING5, INSL3, INTS11, IPO11, IPO5, IPPK, IRAG2, IRF2BP2, IST1, ITGA4, ITGA8, ITGAM, ITGB3, ITGB4, ITGB8, ITIH1, ITPRIPL2, IZUMO4, JAGN1, JMJD6, JPH3, JUND, KATNB1, KATNBL1, KBTBD4, KCNA10, KCNAB3, KCNIP1, KCNJ13, KCNJ5, KCNK1, KCNK10, KCNK15, KCNK4, KCNK5, KCNQ4, KCTD15, KCTD17, KCTD3, KDELR3, KDF1, KDM4B, KIF13A, KIF16B, KIF26A, KIF26B, KIF2C, KITLG, KLF6, KLHL1, KLHL29, KLHL31, KLHL35, KLHL40, KLHL41, KLLN, KMT2C, KNL1, KRABD2, KREMEN1, KRIT1, KRT19, KRT35, KRT4, KRT73, KRTAP10-11, KRTAP11-1, KRTAP19-1, KRTAP3-1, KRTAP4-7, KRTAP9-9, KSR1, KYAT1, L3MBTL1, LACC1, LAGE3, LALBA, LAMA4, LAMB4, LARP4B, LAT2, LAYN, LCA5L, LCE1E, LCE2B, LCORL, LCP2, LDHD, LGR4, LHX3, LILRB2, LILRB4, LIMK1, LINS1, LMAN1, LMF1, LOC728743, LPCAT3, LPIN3, LPP, LRFN5, LRIG2, LRP1, LRP2BP, LRP5, LRRC15, LRRC2, LRRC34, LRRC8B, LRRFIP2, LRRIQ3, LRRN1, LRTOMT, LSM14B, LSM4, LSMEM1, LTBR, LVRN, LYRM2, LYSET, LYZ, MACF1, MAML3, MAP3K19, MAP7D3, MAPRE2, MARCO, MARVELD1, MAST2, MAST4, MAU2, MAX, MBD3L1, MBNL1, MBNL2, MBP, MCM10, MCM3AP, MDFI, MDFIC, MDM4, MED20, MED26, MED28, MED30, MED6, MEIOC, MEIS1, METTL25B, MEX3A, MEX3C, MFAP3, MFAP5, MFGE8, MFN1, MGA, MGARP, MGME1, MGP, MIB2, MIDN, MIF4GD, MINDY2, MIPOL1, MIS18A, MIS18BP1, MKLN1, MLIP, MMAA, MMAB, MMP24, MMP28, MNDA, MOGAT1, MORN2, MOSMO, MPEG1, MPLKIP, MPP7, MROH2B, MRPL12, MRPL58, MRPS18A, MRTFA, MRTO4, MS4A1, MS4A3, MSRB1, MTAP, MTF2, MTHFD2L, MTHFSD, MTMR1, MTSS2, MTUS2, MUC12, MUC6, MVK, MXD1, MXRA8, MYCBP2, MYCN, MYH14, MYL10, MYL12A, MYL4, MYLK4, MYNN, MYO7A, MYSM1, MYT1L, MZF1, N4BP2L1, N4BP2L2, N4BP3, NAA20, NAAA, NABP2, NAIF1, NAV3, NBPF3, NCAM2, NCF1, NCSTN, NDUFA10, NDUFA11, NDUFA7, NDUFAF5, NEBL, NECTIN1, NECTIN2, NEDD4, NES, NEU3, NEUROG2, NFASC, NFATC3, NFIB, NFKBIZ, NFYC, NHERF4, NHLRC2, NIBAN1, NIBAN2, NKAIN4, NKX3-1, NKX3-2, NLRP12, NLRX1, NMNAT1, NOM1, NOTCH2, NOXO1, NPAS3, NPHP4, NPRL3, NPVF, NQO1, NR6A1, NSD3, NSG1, NSL1, NSMCE4A, NSUN7, NT5C2, NT5DC1, NT5DC3, NTMT1, NTNG1, NTS, NTSR1, NUDCD3, NUDT14, NUP153, NUP50, NUP62, NYX, OGDH, OGFOD2, OLAH, OPA3, OPN1SW, OPRD1, OR2H1, OR51E2, OR5H1, OR5V1, OSBPL10, PAF1, PANX1, PAPOLB, PARVG, PATE1, PATL2, PAWR, PAX3, PAX8, PCDH1, PCDHB11, PCDHGA3, PCDHGB6, PCDHGC3, PCID2, PCLO, PCOLCE, PCP2, PCSK2, PDCL2, PDE1C, PDE3A, PDE5A, PDE6B, PDE8A, PDE9A, PDHA2, PDK2, PDLIM7, PDPN, PDS5B, PDX1, PET117, PEX13, PEX16, PFKFB4, PGM5, PHF1, PHF21A, PHF23, PHTF1, PIAS2, PIERCE1, PIGN, PIM2, PIP5KL1, PKD1L2, PKD2, PKDCC, PKHD1, PKN3, PLA2G2A, PLA2R1, PLCB2, PLD2, PLEKHA7, PLEKHA8, PLEKHM1, PLEKHO1, PLGLB2, PLGRKT, PLIN5, PLK4, PLPPR3, PLXNB2, PLXND1, PNLIPRP1, PNPLA3, POLDIP3, POLE4, POLL, POLQ, POLR3C, POLR3D, POLR3E, POMK, POP1, POT1, POU3F1, POU4F1, POU5F1B, POU5F2, POU6F2, PPDPF, PPP1R15A, PPP1R36, PPP1R3B, PPP1R3D, PPP1R3E, PPP1R3F, PPP3CC, PPP4C, PPRC1, PRAMEF12, PRCP, PRDM11, PRDM15, PRICKLE3, PRKACB, PRKAG2, PRKAR2A, PRKCE, PRLR, PRMT9, PROCA1, PRPF31, PRR30, PRSS12, PRSS16, PRSS53, PRSS55, PSCA, PSG1, PSG3, PSG4, PTBP3, PTCD2, PTGER1, PTGIS, PTH, PTN, PTOV1, PTP4A3, PTPMT1, PTPN1, PTPN2, PTPN21, PTPRG, PTPRU, PUM2, PURG, PVR, QRSL1, QSER1, RAB1A, RABEP2, RABEPK, RABL3, RAD50, RAE1, RAI1, RALGPS1, RAMAC, RAMP2, RANBP17, RAP1A, RAPGEF5, RARA, RARRES1, RARS2, RASGRP4, RBBP6, RBM22, RBM3, RBM33, RBM47, RC3H2, RCCD1, RCOR2, RDH16, REC114, REG3A, REG3G, RELA, REPIN1, RERE, RET, RFC1, RFFL, RGMB, RGS10, RGS13, RGS4, RGS5, RGS6, RHBG, RHNO1, RHOD, RIC1, RICTOR, RIN3, RNASE1, RNASET2, RND3, RNF125, RNF152, RNF17, RNF170, RNF183, RNF213, RNLS, RPF1, RPH3AL, RPL37A, RPRD1B, RPS6KA6, RPUSD2, RRP9, RSU1, RUNX1T1, RWDD2B, RXFP1, RXRG, S100A11, S100A2, S100A7, S100P, SAMD10, SAMD15, SAMSN1, SAP30L, SARDH, SART3, SATB1, SBF2, SCCPDH, SCD, SCGB3A1, SCIN, SCML4, SCN11A, SCN8A, SCTR, SDC2, SDHC, SEC14L4, SEC22B, SEC23IP, SEC63, SECTM1, SEL1L3, SELENOI, SELENOP, SEMA3F, SEMA6A, SENP1, SENP8, SEPSECS, SERGEF, SERPINB1, SERPINB7, SEZ6L, SFMBT1, SFMBT2, SFN, SFT2D1, SFXN2, SH2D3C, SH3BP2, SH3BP4, SHB, SHMT1, SIGLEC10, SIGLEC7, SIGLEC8, SIRPB1, SIRT3, SKAP2, SLA2, SLC11A1, SLC12A6, SLC12A9, SLC13A3, SLC16A11, SLC17A1, SLC17A2, SLC19A1, SLC19A3, SLC22A4, SLC22A6, SLC22A7, SLC24A1, SLC25A25, SLC25A41, SLC26A2, SLC26A7, SLC35B4, SLC35D2, SLC35G1, SLC35G2, SLC36A1, SLC39A6, SLC39A8, SLC39A9, SLC48A1, SLC4A1, SLC5A1, SLC6A16, SLC6A2, SLC6A9, SLC8A1, SLC9A5, SLFN11, SMAD2, SMAD3, SMC1A, SMC4, SMCO4, SMG7, SMIM21, SMIM43, SMTN, SMUG1, SMURF1, SMURF2, SNAI1, SNX24, SOAT2, SOCS2, SOCS4, SOCS6, SOFU1, SORCS2, SOS2, SOX11, SP100, SP140L, SPATA13, SPATA19, SPATA2, SPATA21, SPATS2L, SPINT1, SPIRE2, SPMIP8, SPNS3, SPOCK2, SPOCK3, SPR, SPTBN1, SPTLC2, SPTLC3, SPZ1, SRD5A3, SRF, SRGAP2, SRP72, SRR, SRRM2, SSH3, SSR1, SSX2B, ST18, ST6GALNAC4, ST8SIA4, STAG2, STAT4, STATH, STC2, STEAP3, STEAP4, STK11, STK32A, STK33, STON1, STON2, STRIP2, STX7, STXBP6, SUGT1, SULT1E1, SULT2A1, SV2C, SVIL, SYDE1, SYNE1, SYNJ2, SYNRG, SYT7, SYT9, TACR3, TADA2A, TADA3, TAF1, TAF11, TAF13, TAF6L, TAFA4, TAGAP, TAL2, TANC1, TANC2, TAPBP, TAPT1, TBC1D20, TBC1D22B, TBC1D9, TBX18, TBX20, TBX22, TBX5, TBXA2R, TCAIM, TCF3, TCP11, TCP11L2, TDRD1, TEDC2, TEKT5, TENM3, TERB1, TFAP4, TFB2M, TFE3, TFF2, TFG, TGFB2, TGFBRAP1, TGM1, TGM3, TGS1, THBD, THBS1, THSD4, TIAM2, TIFA, TIMM13, TJP2, TLCD5, TLE4, TLE6, TMC5, TMCC1, TMCO4, TMEM106B, TMEM107, TMEM109, TMEM182, TMEM218, TMEM225B, TMEM232, TMEM238L, TMEM255B, TMEM37, TMEM45B, TMEM87A, TMIE, TMOD3, TMPRSS15, TMPRSS3, TMX3, TNFRSF18, TNFRSF9, TNFSF10, TNIK, TNKS2, TNR, TNRC18, TNS1, TONSL, TOR1AIP1, TOR1AIP2, TOX3, TP53AIP1, TP53BP1, TP53TG5, TPBG, TPD52L3, TPM2, TPM4, TRABD2B, TRAF3IP3, TRAPPC9, TRIM10, TRIM24, TRIM26, TRIM52, TRIM62, TRMO, TRMT10B, TRMT44, TRPC4, TRPM6, TRPM7, TRPV6, TSC22D2, TSKU, TSSC4, TTC16, TTC22, TTC6, TTLL10, TTLL11, TTLL5, TUBD1, TXNRD2, TYMP, U2AF1, UACA, UAP1L1, UBE3C, UBR2, UBR4, UBXN1, UGT2B4, UGT8, ULBP2, ULK2, UPK1A, USF2, USF3, USP22, USP34, USP36, UTS2R, VAMP1, VAT1, VDR, VGLL1, VGLL2, VIM, VPS8, VRK3, VSTM4, WAPL, WDR26, WDR35, WDR4, WDR77, WDR83, WDR93, WFDC5, WHR1, WIPF1, WNK3, WNK4, WNT9A, WNT9B, WRNIP1, WWOX, XAB2, XCL1, XPNPEP3, XPO4, XPO7, XRCC3, YME1L1, ZAN, ZBED1, ZBTB25, ZBTB48, ZBTB6, ZC3H10, ZC3H11D, ZC3HAV1L, ZCWPW2, ZDHHC14, ZDHHC21, ZDHHC4, ZFC3H1, ZFHX3, ZFYVE28, ZGRF1, ZKSCAN3, ZMIZ2, ZMYM2, ZMYM6, ZNF136, ZNF160, ZNF215, ZNF221, ZNF225, ZNF250, ZNF251, ZNF276, ZNF280C, ZNF3, ZNF335, ZNF396, ZNF398, ZNF414, ZNF428, ZNF429, ZNF431, ZNF436, ZNF492, ZNF493, ZNF507, ZNF560, ZNF567, ZNF569, ZNF597, ZNF599, ZNF606, ZNF624, ZNF655, ZNF672, ZNF678, ZNF71, ZNF710, ZNF711, ZNF770, ZNF782, ZNF81, ZNF99, ZNRF1, ZSWIM1, ZSWIM8, ZSWIM9, ZXDB, ZXDC
Column: Table_1.xlsx-Table_S28-Table_S28

Paper: PMC11058985 (part 5 of 6)
